Paper: PMC6250721 (part 2 of 3)
Source: Rummagene, which extracts columns of genes from supplementary tables. Genes are given as human symbols even where the study used another organism, and not in the table's order.

Column: 41467_2018_7261_MOESM7_ESM.xlsx-PCA_top_genes-PC3
Caption: differentiation while PC2 associated with epithelial-to-mesenchymal transition (EMT) (Supplementary Figure 6a-d and Supplementary Data **3**)  Supplementary Data 3
Genes (1876): AAAS AAMDC AAMP AARS1 AASDHPPT AATF ABCF2 ABHD11 ABHD4 ABITRAM ABT1 ACADM ACAT2 ACD ACO2 ACOT2 ACOT7 ACP1 ACTR1A ACYP1 ADA ADAM12 ADAMTS1 ADGRG1 ADH5 ADI1 ADM ADNP ADRM1 AEN AFDN AGA AGPAT1 AGTRAP AHNAK2 AHSA1 AIFM2 AIMP2 AIP AKAP13 AKIP1 AKR1A1 AKR1B1 AKR1C3 ALDH1A3 ALDOA ALDOC ALG3 ALG5 ALG8 ALKBH2 ALKBH3 ALKBH5 ALS2CL AMOTL1 AMZ2 ANAPC10 ANAPC11 ANAPC13 ANAPC15 ANKLE2 ANKRD1 ANKRD18B ANKRD39 ANXA5 ANXA7 AOX1 AP1S2 AP2M1 AP2S1 AP5S1 APEX1 APEX2 APIP APLP2 APOO APP APRT ARF1 ARF5 ARF6 ARFGAP2 ARFGEF1 ARHGAP1 ARHGAP21 ARHGAP42 ARHGDIB ARL14EP ARL16 ARL2 ARL2BP ARL3 ARL4A ARMC6 ARMC9 ARMCX1 ARMCX3 ARPC1A ARPC1B ASAH2B ASF1A ASF1B ASNS ASNSD1 ATF7IP2 ATG4B ATG4C ATIC ATL3 ATOSA ATOX1 ATP2A2 ATP2C2 ATP5F1B ATP5F1D ATP5IF1 ATP5MC1 ATP5MC2 ATP5MC3 ATP5ME ATP5MF ATP5MK ATP5PD ATP5PF ATP5PO ATP6V0B ATP6V0D1 ATP6V1E1 ATP6V1F ATP8B1 ATP9A ATPSCKMT ATRAID AUNIP AUP1 AURKAIP1 AURKB AVPI1 AXL B3GAT3 B3GNT5 B4GALT5 B9D1 BABAM2 BAD BAG2 BANF1 BAZ2B BBS7 BBX BCAS2 BCAT1 BCKDHB BCL2L13 BCL7B BCS1L BECN1 BET1 BHLHE40 BICC1 BIRC3 BIRC5 BLOC1S2 BLOC1S5 BLVRB BMAL2 BMP2 BMPR1B BNIP1 BOLA3 BPGM BPTF BRCC3 BRD10 BRI3 BRIX1 BRK1 BRMS1 BRWD1 BSG BST2 BUD23 BUD31 C1R C9 CA2 CACYBP CALM3 CAMK2D CAP2 CAPNS1 CAPRIN2 CASK CASP3 CASP6 CBFA2T2 CBR1 CCDC12 CCDC124 CCDC127 CCDC14 CCDC167 CCDC191 CCDC86 CCDC90B CCL2 CCN1 CCN2 CCNA2 CCND1 CCND2 CCNH CCS CCT4 CCT5 CCT6A CCT7 CCT8 CD320 CD40 CD47 CD58 CD63 CD74 CDA CDC123 CDC20 CDC23 CDC42EP2 CDC45 CDCA2 CDCA5 CDH1 CDH2 CDH3 CDK1 CDK2AP2 CDK4 CDK5 CDKN2AIP CDKN3 CELSR1 CENPM CENPN CEP126 CEP20 CEP41 CEP55 CERS2 CFL1 CFL2 CGRRF1 CHAC2 CHCHD1 CHCHD2 CHCHD3 CHCHD4 CHCHD5 CHCHD7 CHD2 CHD6 CHD9 CHID1 CHMP2A CIAO2B CIAPIN1 CIB1 CIBAR1 CINP CISD2 CISD3 CKB CKLF CKS1B CKS2 CLASP2 CLDN7 CLIC1 CLP1 CLPP CLPTM1L CLTB CLU CMC2 CNEP1R1 CNP CNPY3 CNTRL COA3 COA4 COA5 COA6 COA8 COL17A1 COL1A1 COL27A1 COL6A3 COL7A1 COL8A1 COLGALT1 COMMD1 COMMD10 COMMD4 COMMD5 COMMD6 COMMD8 COMMD9 COMT COPE COPS3 COPS4 COPS5 COPS6 COPS7B COPS8 COPS9 COQ10B COQ5 COQ9 COTL1 COX11 COX14 COX15 COX4I1 COX5B COX6A1 COX6B1 COX7A2L COX8A CPA4 CPE CPVL CRADD CREB3 CREBRF CRIPT CRISPLD2 CSF2 CSRP1 CSRP2 CSTA CSTF2 CTBP1 CTH CTHRC1 CTNNB1 CTPS1 CTSA CTTN CUEDC2 CUL1 CUTA CUTC CXCL2 CYB561A3 CYB561D2 CYB5A CYB5R2 CYBRD1 CYC1 CYP24A1 DAAM1 DAB2 DAG1 DAP DAXX DBI DCAF13 DCK DCTD DCTN2 DCTN6 DCTPP1 DCXR DDAH1 DDIT3 DDOST DDRGK1 DDT DDX10 DDX19A DDX19B DDX39A DDX3Y DDX41 DDX49 DDX56 DECR1 DEF8 DEGS1 DENND2C DENND4C DEPDC1 DERL2 DESI1 DGCR6 DGCR6L DGKH DGKI DGUOK DHCR7 DHPS DHRS7B DHX16 DIMT1 DIO2 DIP2B DKK1 DLC1 DLG1 DMAC2 DMAP1 DMXL2 DNAJB12 DNAJB4 DNAJC19 DNAJC9 DNER DNPEP DNTTIP1 DPCD DPF2 DPH2 DPH5 DPM2 DPM3 DPP3 DPY30 DRG1 DSC2 DSC3 DSG3 DSP DTYMK DUS2 DUSP11 DUSP12 DUSP14 DYNC2H1 DYNC2I2 DYNLL1 DYNLRB1 DYNLT3 E2F4 EAPP EBI3 EBNA1BP2 EBP ECE2 ECH1 ECHDC1 ECHS1 ECI2 EDF1 EDN1 EEA1 EEF1AKMT1 EEF1AKMT3 EEF1B2 EEF1D EEF1E1 EFCAB11 EFNA1 EFNB1 EHD2 EHF EID3 EIF1AD EIF2B1 EIF2B2 EIF2B3 EIF2B4 EIF3G EIF3K EIF4E EIF4E3 EIF4EBP1 EIF4H EIF6 EIPR1 ELF1 ELF3 ELOB ELOF1 ELOVL5 ELP4 ELP5 ELP6 EMC3 EMC4 EMC7 EMC8 EMC9 EMP3 ENC1 ENOPH1 EP300 ERAL1 ERAP2 ERC1 ERCC8 ERMP1 ERP29 ERVMER34-1 ESRP1 ETFB EVA1A EXOSC1 EXOSC2 EXOSC4 EXOSC5 EXOSC8 EXOSC9 F11R FAAH2 FADS1 FAH FAHD2A FAHD2B FAIM FAM111A FAM171B FAM216A FAM217B FAM229B FAM32A FAM50A FARSA FARSB FASTKD2 FASTKD4 FAT2 FAU FBLIM1 FBXL5 FBXO22 FBXO32 FBXO46 FBXO7 FCGRT FDFT1 FEN1 FERMT1 FGD6 FGFR1 FH FHL2 FIBP FIS1 FKBP2 FLII FLNB FLOT1 FLRT2 FLRT3 FOS FOSB FOSL1 FOXP1 FRK FRMD4B FSCN1 FST FTH1 FTL FTSJ1 FTSJ3 FUNDC1 FUNDC2 FUOM FXYD3 FYB1 G0S2 G6PC3 GABARAPL2 GADD45GIP1 GALE GALNT6 GAMT GAPDH GAR1 GCAT GCDH GEMIN6 GET1 GET3 GFUS GGH GHITM GINS2 GLA GLO1 GLRX2 GLT8D2 GMPPA GMPR2 GNG10 GNG11 GNG5 GNGT1 GNPDA2 GNPNAT1 GOLGA4 GOLGA7 GOLGA8A GOLGA8B GOLGB1 GOLM1 GOT1 GOT2 GPATCH11 GPATCH4 GPCPD1 GPD2 GPN1 GPN3 GPR108 GPR27 GPS1 GPX1 GPX4 GPX7 GPX8 GRHL2 GRHPR GRN GRPEL1 GRWD1 GSK3B GSKIP GSTK1 GSTO1 GSTP1 GTF2A1 GTF2A2 GTF2B GTF2H1 GTF2H2 GTF3A GTF3C5 GTF3C6 GTSF1 GUCD1 GUK1 GXYLT2 H1-2 H1-5 H2AC8 H2AZ1 H2BC12 H2BC5 H3-3A H3C2 H3C3 H3C4 H4C3 H4C5 H6PD HADH HARS1 HAS2 HAS3 HAT1 HAUS1 HAUS8 HAX1 HBEGF HCAR2 HCFC1R1 HDAC3 HDDC3 HEBP2 HEG1 HELZ HEPHL1 HERC5 HERC6 HIGD2A HIRIP3 HJURP HK2 HLA-DQB1 HLA-DRB1 HLA-E HMGA2 HMGCL HMGN2 HMOX2 HNRNPAB HNRNPL HOXB7 HPCAL1 HPRT1 HPS1 HRAS HSCB HSD17B10 HSD17B11 HSD17B4 HSPA4L HSPB8 HTATIP2 HTRA1 IAH1 ICAM3 ID1 IDH3A IDH3B IDH3G IFI27 IFI27L1 IFI27L2 IFI35 IFIT1 IFIT3 IFIT5 IFITM1 IFITM2 IFITM3 IFNGR2 IFRD2 IFT20 IFT43 IFT52 IGF1R IGF2BP3 IGFBP4 IGFBP7 IGSF3 IL13RA2 IL18 IL33R IL4R IL6 ILF2 IMMP1L IMP3 IMP4 ING3 INHBA INIP INO80C INTS11 INTS12 INTS3 IQGAP3 IRF2BPL IRF3 IRF6 ISCA1 ISCU ISG15 ISG20 ISG20L2 ITCH ITGA2 ITGA6 ITGAE ITGB1BP1 ITGB6 ITGB8 ITM2B ITM2C ITPA IVD IVNS1ABP JAG1 JARID2 JOSD2 JPT1 JTB JUP KANSL2 KARS1 KDELR1 KDELR3 KDM4C KDM5A KDM5B KGD4 KIAA1217 KIF22 KIF2C KLF4 KLF7 KLK5 KNTC1 KPNA1 KPNA2 KRABD4 KRCC1 KRT14 KRT15 KRT18 KRT5 KRT6A KRT6B KRT7 KRT8 KRT81 KYAT3 L3MBTL2 LAGE3 LAMA3 LAMA5 LAMB3 LAMC2 LAMTOR1 LAMTOR2 LAMTOR3 LAMTOR4 LANCL2 LAP3 LAS1L LCMT1 LCN2 LCP1 LEPROTL1 LETM1 LGALS3BP LGMN LIAS LIMCH1 LIN52 LIN54 LIPA LIX1L LLPH LMAN2 LMO7 LPIN2 LPIN3 LPP LRATD2 LRP11 LRRC8A LSM1 LSM10 LSM2 LSM4 LSM6 LSM7 LTO1 LTV1 LUM LUZP1 LY6E LY6K LY96 LYAR LYPLA2 LYRM1 LYRM4 LYST MACF1 MAD2L1 MAD2L2 MAEA MAF1 MAGED1 MAP1B MAP2K3 MAP3K9 MAPRE2 MARK1 MAST4 MBOAT7 MCAM MCC MCFD2 MCL1 MCM5 MCM7 MCOLN3 MCRS1 MCUR1 MDH2 MDK MDM4 MEA1 MEAF6 MECR MED10 MED11 MED13L MED27 MED28 MEPCE MEST METTL1 METTL17 METTL22 METTL23 MGMT MICA MIEN1 MIF4GD MINDY2 MIS18A MLF2 MLLT10 MLLT11 MLST8 MLX MMADHC MMP1 MMP14 MMP2 MOB1A MOB3B MOB4 MOCS2 MOK MORN2 MOSPD1 MPC1 MPC2 MPDU1 MPV17 MPV17L2 MPZL2 MRFAP1 MRFAP1L1 MRM3 MRPL10 MRPL11 MRPL14 MRPL15 MRPL16 MRPL17 MRPL18 MRPL2 MRPL20 MRPL21 MRPL27 MRPL28 MRPL3 MRPL32 MRPL34 MRPL35 MRPL36 MRPL37 MRPL39 MRPL40 MRPL41 MRPL42 MRPL43 MRPL44 MRPL45 MRPL46 MRPL48 MRPL49 MRPL50 MRPL52 MRPL54 MRPL55 MRPL58 MRPL9 MRPS11 MRPS12 MRPS15 MRPS18A MRPS18B MRPS18C MRPS2 MRPS22 MRPS23 MRPS24 MRPS30 MRPS33 MRPS34 MRPS7 MRTO4 MSH2 MSMO1 MSRB1 MT1A MT1E MT1M MT1X MT2A MTAP MTCH2 MTHFD2 MTHFD2L MTLN MTPN MTSS1 MTUS1 MTX1 MTX2 MX1 MX2 MYBL2 MYEOV MYL12A MYL12B MYL6B MYO5A MZT1 NAA10 NABP2 NAE1 NAGK NANS NAPA NAXE NBEAL1 NBPF10 NCEH1 NCOA3 NCOA7 NDRG1 NDUFA10 NDUFA11 NDUFA12 NDUFA2 NDUFA3 NDUFA5 NDUFA6 NDUFA8 NDUFAB1 NDUFAF2 NDUFAF3 NDUFAF7 NDUFB10 NDUFB11 NDUFB2 NDUFB5 NDUFB6 NDUFB7 NDUFC1 NDUFS2 NDUFS3 NDUFS6 NDUFS7 NDUFS8 NDUFV1 NDUFV3 NECTIN1 NECTIN4 NEDD1 NEDD8 NEFM NEIL3 NELFE NEMF NET1 NF1 NF2 NFIA NFKBIZ NFU1 NFYC NHP2 NHSL1 NIF3L1 NIN NINJ1 NIP7 NIPAL1 NIT1 NKIRAS2 NKTR NKX3-1 NLE1 NME1-NME2 NME6 NME7 NMI NMRAL1 NNMT NOAZFP NOB1 NOC2L NOCT NOL12 NOP10 NOP16 NOSIP NPM3 NQO1 NQO2 NRBP1 NREP NRIP3 NRM NSDHL NSMCE1 NSUN5 NT5C NT5C3B NT5DC3 NTHL1 NTMT1 NUB1 NUBP1 NUBP2 NUDC NUDCD2 NUDT1 NUDT19 NUDT22 NUDT9 NUFIP2 NUP35 NUP62 NUTF2 NXF1 OAZ1 OCIAD1 OCIAD2 ODC1 ODF2L OGFOD1 OLR1 ORC1 ORC5 ORMDL1 ORMDL2 OSBPL2 OSGEP OST4 OSTC OTUB1 OXCT1 P4HB PAAF1 PAFAH1B3 PAK1IP1 PAN3 PAPSS1 PARK7 PARP9 PARVB PATJ PBK PCBD1 PCGF1 PCGF5 PCNX1 PDCD1LG2 PDCD5 PDCL3 PDE6D PDE7A PDGFA PDGFC PDHX PDIA5 PDK1 PDPN PDRG1 PDXK PDZD11 PEAR1 PEBP1 PEF1 PEG10 PELO PEMT PEPD PERP PEX2 PFDN2 PFDN5 PGAM1 PGD PHB1 PHB2 PHF14 PHF19 PHF5A PHGDH PHLDB2 PHPT1 PIGC PIGH PIGP PIGT PIH1D1 PIMREG PINX1 PLAAT3 PLAAT4 PLAC8 PLAUR PLCB3 PLCXD2 PLD3 PLEKHJ1 PLP2 PLPP2 PLPP5 PLRG1 PLS1 PLTP PLXNA1 PMAIP1 PMM1 PNO1 PNP PNPO PNPT1 POLA2 POLB POLD2 POLE3 POLE4 POLQ POLR1C POLR1G POLR2C POLR2D POLR2E POLR2F POLR2G POLR2H POLR2I POLR2J POLR2K POLR2L POLR3C POLR3G POLR3GL POLR3H POLR3K PON2 POP4 POP5 POP7 PORCN PPA1 PPCDC PPCS PPFIBP1 PPID PPIE PPIL1 PPIL3 PPM1G PPM1K PPP1CA PPP1R11 PPP1R14B PPP1R14C PPP1R15A PPP1R18 PPP1R7 PPP2R1A PPP2R2C PPP2R2D PPP2R3C PPT1 PQBP1 PRAME PRCP PRDX2 PRDX4 PRDX5 PREB PRIMPOL PRKAG1 PRKRA PRMT1 PRMT3 PRMT5 PROCR PROSER2 PRPF31 PRR13 PRSS21 PSAT1 PSENEN PSMA5 PSMA6 PSMB10 PSMB3 PSMB4 PSMB6 PSMB8 PSMB9 PSMC2 PSMC3 PSMC3IP PSMC5 PSMD13 PSMD4 PSMD8 PSME2 PSMG1 PSMG2 PSMG3 PSMG4 PSPH PTDSS1 PTOV1 PTPN3 PTPRK PTRHD1 PTS PTTG1 PTX3 PXDC1 PYCR1 PYM1 QDPR R3HCC1 RAB12 RAB13 RAB1B RAB33B RAB34 RAB8A RAB9A RABAC1 RABEPK RABIF RAC1 RAC2 RAD51C RALGAPA2 RAMP1 RANGAP1 RAP2C RAPGEF5 RASSF4 RASSF6 RBBP6 RBBP7 RBM48 RBP1 RCAN1 RCN1 REEP3 RER1 REXO2 RFC2 RFC3 RFC4 RFC5 RFLNB RFX7 RFXANK RGS10 RGS2 RHBDD2 RHNO1 RHOC RHOD RHOG RIC8A RIDA RIMKLB RINT1 RIOK2 RMND1 RNASEH1 RNASEH2A RNASEH2C RNF152 RNF167 RNF181 RNF213 RNF217 RNF4 RNF5 RNH1 ROMO1 RPA2 RPE RPF2 RPL13A RPL17 RPL18 RPL26L1 RPL28 RPL29 RPL36 RPL39L RPL8 RPLP0 RPLP2 RPP30 RPP40 RPS10 RPS11 RPS15 RPS17 RPS19 RPS19BP1 RPS26 RPS27L RPS28 RPS4Y1 RPS5 RPS6KB2 RPS9 RRAS RREB1 RRM2 RRP36 RRP8 RRP9 RTCA RTCB RTL8A RTN3 RUVBL2 RWDD2B RXRA S100A14 S100A16 S100A3 S100A4 S100A6 S100A9 SAA1 SAA2 SAAL1 SAE1 SAMD9L SAMM50 SAP18 SAT2 SAV1 SBDS SBF2 SCAMP3 SCAPER SCD SCGB1D1 SCNM1 SCO2 SCOC SDC2 SDE2 SDF2 SDHA SDHAF2 SDHAF3 SDHB SDHD SDR16C5 SDR39U1 SEC11C SEC13 SEC22B SEC23A SEC61B SEC61G SEH1L SELENOM SELENOW SEMA3A SEMA4B SENP6 SENP7 SERPINB13 SERPINB2 SERPINB3 SERPINB4 SERPINB5 SERPINB6 SETD3 SETD5 SF3B5 SFN SFR1 SFT2D1 SFXN4 SGCB SGCE SH3BGRL SH3BGRL3 SHARPIN SHCBP1 SHMT2 SHPRH SIGIRR SIK1 SIVA1 SKA1 SKA3 SKIC8 SLBP SLC16A3 SLC1A5 SLC25A1 SLC25A11 SLC25A19 SLC25A36 SLC25A39 SLC25A4 SLC25A6 SLC2A8 SLC30A9 SLC31A1 SLC35B1 SLC35F6 SLC35G2 SLC39A4 SLC39A8 SLC3A2 SLC48A1 SLC49A4 SLC4A7 SLC50A1 SLC52A2 SLC61A1 SLC68A1 SLPI SMAGP SMDT1 SMIM11 SMIM12 SMIM14 SMIM15 SMIM19 SMIM20 SMIM30 SMIM7 SMS SMUG1 SNAP47 SNAPC5 SNAPIN SNF8 SNRNP25 SNRNP27 SNRNP40 SNRPC SNRPD1 SNRPD2 SNRPD3 SNRPF SNTB2 SNU13 SNX17 SNX2 SNX7 SOD1 SORL1 SPAG16 SPAG7 SPC25 SPCS1 SPCS2 SPCS3 SPDL1 SPEN SPG11 SPHK1 SPIDR SPRYD4 SPTLC1 SQSTM1 SRA1 SRM SRP19 SS18L1 SS18L2 SSBP1 SSH2 SSNA1 SSR4 SSU72 ST3GAL1 ST3GAL6 ST7 STAMBPL1 STARD7 STAT1 STEAP1 STEAP1B STIP1 STOML2 STON2 STYXL1 SULF2 SULT1E1 SUMO1 SUMO3 SURF2 SVIL SWI5 SYAP1 SYNE2 SYNGR2 SYPL1 SZRD1 TACSTD2 TAF11 TAF12 TAF1D TAF9 TAGLN2 TALDO1 TARBP1 TARBP2 TBC1D7 TBCB TBCCD1 TBP TBPL1 TCEAL1 TCEAL3 TCF7L2 TCP1 TCTN3 TECR TENM3 TERF2 TEX261 TEX264 TEX30 TFAP2C TFB2M TGDS TGIF1 TGM2 TH THAP1 THAP4 THAP5 THAP7 THOC5 THYN1 TIMCC TIMM10 TIMM10B TIMM13 TIMM17B TIMM21 TIMM22 TIMM23 TIMM50 TIMM8A TIMM8B TIMP1 TINAGL1 TIPIN TK1 TM2D2 TMA16 TMEM101 TMEM106C TMEM109 TMEM11 TMEM126A TMEM126B TMEM128 TMEM134 TMEM138 TMEM141 TMEM147 TMEM14A TMEM14B TMEM14C TMEM177 TMEM179B TMEM18 TMEM184C TMEM186 TMEM205 TMEM208 TMEM216 TMEM219 TMEM222 TMEM223 TMEM242 TMEM248 TMEM255A TMEM258 TMEM38B TMEM41B TMEM52B TMEM54 TMEM60 TMEM87B TMEM97 TMEM98 TMEM9B TMX2 TNC TNFAIP1 TNFAIP3 TNFRSF11B TNFRSF12A TNFSF10 TNRC6A TNRC6B TNS4 TOE1 TOGARAM1 TOMM22 TOMM34 TOMM5 TOP2B TOR1A TP53 TP63 TPGS2 TPM2 TPMT TPRKB TRAF3IP3 TRAPPC2L TRAPPC4 TREX1 TRIAP1 TRIM13 TRIM26 TRIM29 TRIM44 TRIP13 TRIP6 TRMT1 TRMT112 TRPM7 TRPT1 TRUB2 TSEN15 TSFM TSG101 TSLIG1 TSPAN17 TSPAN8 TSPO TSR1 TSR2 TSSC4 TSTD1 TTC32 TTC9C TTI2 TTL TUBA1A TUBA1B TUBA1C TUBA4A TUBB4B TUBG1 TUFM TVP23B TWF1 TXLNA TXN2 TXNDC12 TXNDC9 TXNL1 TXNL4B TXNRD2 TYMP U2AF1L4 UBA6 UBB UBE2C UBE2D4 UBE2E3 UBE2L3 UBE2L6 UBE2M UBE2T UBL7 UBXN1 UCHL1 UFC1 UFD1 UFSP2 UGDH UNC50 UNK UPF2 UQCC2 UQCR10 UQCRC1 UQCRQ UROD UROS USB1 USE1 USP18 USP22 USP24 USP31 USP43 USP9Y UTP11 UTP15 UTP4 UTY UXT VAMP5 VAMP7 VCF2 VDAC2 VDAC3 VEGFA VEGFB VGLL4 VIM VKORC1 VKORC1L1 VMA12 VMA21 VMA22 VPS13A VPS13B VPS25 VPS26C VPS28 VPS4A VPS50 VPS72 VRK1 WASHC3 WBP1L WBP2 WDR12 WDR18 WDR27 WDR46 WDR53 WDR54 WDR74 WDR77 WEE1 WFDC2 WWP1 XRCC2 XRCC6 XRN1 XTBD1 YAE1 YAP1 YIF1A YIPF2 YIPF3 ZBED11 ZBTB11 ZBTB35 ZBTB38 ZBTB44 ZBTB7A ZC3H13 ZC3H14 ZC3H15 ZC3HC1 ZDHHC12 ZDHHC21 ZDHHC4 ZDHHC6 ZEB1 ZFAND1 ZFAND2A ZFAND2B ZFC3H1 ZFYVE21 ZMAT5 ZMPSTE24 ZNF148 ZNF292 ZNF32 ZNF462 ZNF511 ZNF518B ZNF587B ZNF609 ZNF622 ZNHIT1 ZNHIT3 ZNRD2 ZSCAN25 ZWINT ZYX

Column: 41467_2018_7261_MOESM7_ESM.xlsx-PCA_top_genes-PC4
Caption: differentiation while PC2 associated with epithelial-to-mesenchymal transition (EMT) (Supplementary Figure 6a-d and Supplementary Data **3**)  Supplementary Data 3
Genes (1885): AAMDC AAMP AASDHPPT ABCC3 ABCC5 ABCD3 ABCE1 ABCG2 ABHD12 ABHD17C ABITRAM ACAD8 ACADSB ACADVL ACAP2 ACAT1 ACER3 ACKR3 ACO2 ACOT9 ACRV1 ACSL3 ACTB ACTN4 ACTR1A ACVR2A ADA ADAM10 ADAM9 ADAMTS1 ADARB1 ADGRA3 ADGRG1 ADM ADNP ADRB2 AEBP2 AEN AFAP1L2 AFMID AGA AGO3 AGR2 AGTRAP AHCYL1 AHR AIFM2 AIG1 AIM2 AIMP2 AIP AJUBA AKAP10 AKAP12 AKR1A1 AKR1B1 AKR1C1 AKR1C2 AKR1C3 ALCAM ALDH1B1 ALDH1L2 ALDH3A1 ALDH3A2 ALDH7A1 ALG11 ALG5 ALKBH3 ALKBH8 ALYREF AMIGO2 AMTN AMZ2 ANGPTL4 ANK1 ANKRD10 ANKRD13C ANKRD18B ANKRD28 ANKUB1 ANKZF1 ANO6 ANP32E ANTXR1 ANXA10 ANXA11 ANXA8L1 AP1M2 AP2B1 AP3M2 AP5M1 APEH API5 APOL1 APOL2 APOO ARAP2 ARCN1 ARF6 ARFGEF1 ARGLU1 ARHGAP1 ARHGAP42 ARHGEF10 ARHGEF28 ARID2 ARL14EP ARL3 ARL4A ARL8B ARMC1 ARMC8 ARMCX3 ARRDC3 ARSB ARV1 ASAP1 ASH2L ASNS ASPH ASTE1 ATAD2 ATG9A ATL3 ATOSA ATOX1 ATP11C ATP13A3 ATP6V0D2 ATP6V1A ATP6V1H ATPAF2 ATRN ATXN1 AUNIP AURKA AURKB AVEN AVL9 AXL B3GNT7 BABAM1 BABAM2 BAG3 BAG4 BAP1 BARD1 BARX2 BAZ2A BBS2 BCAS3 BCAT1 BCL11A BCS1L BDKRB1 BEND3 BEX2 BICRAL BIK BIRC2 BIRC3 BLMH BLOC1S3 BLTP2 BLVRA BLVRB BLZF1 BMI1 BMPR1B BNIP2 BPGM BPNT1 BRAF BRD10 BRI3BP BRIX1 BRMS1L BROX BSDC1 BST2 BTBD19 BTBD7 BTD BTG1 BTN3A1 BTN3A2 BUD23 C1GALT1 C1R C1S C2CD5 C3 CA13 CA2 CACUL1 CADM1 CALB1 CALCOCO2 CALML5 CAMK2D CAMK2G CAMK2N1 CAMLG CANT1 CAP2 CAPNS1 CAPZA1 CARD10 CARD16 CARMIL1 CARS1 CASP2 CASP3 CASP4 CAT CAV2 CBFB CBX1 CBX6 CC2D2A CCDC127 CCDC152 CCDC171 CCDC191 CCDC77 CCDC82 CCL28 CCN6 CCNA1 CCND2 CCND3 CCNE2 CCNT1 CCSAP CD109 CD164 CD44 CD47 CDA CDC14A CDC16 CDC25B CDC25C CDC37 CDC42BPA CDC45 CDCA3 CDCA7 CDCA8 CDH2 CDH3 CDK15 CDK5 CDK5RAP3 CDK6 CDK8 CDKL1 CDS2 CDV3 CEBPB CEMIP2 CENPF CENPM CEP126 CEP57 CEP89 CEP95 CERS5 CGB5 CHAC2 CHAMP1 CHCHD5 CHD1 CHD7 CHEK1 CHIC2 CHMP4C CHP1 CHRNB1 CLCA2 CLDN1 CLEC2B CLIC4 CLK3 CLN5 CLSTN1 CLXN CMPK1 CMTM7 CMTR2 CNDP2 CNEP1R1 CNKSR3 CNN3 CNOT4 CNOT7 CNOT9 CNP COA5 COA8 COASY COLGALT1 COMMD6 COMMD7 COMT COPB1 COQ5 COX10 COX7A1 CPA4 CPNE8 CPSF1 CPVL CRIM1 CRK CRYBG3 CSE1L CSNK1D CSNK2A2 CST3 CTBP1 CTH CTHRC1 CTNNAL1 CTNNB1 CTPS1 CTSA CTSD CTTN CUEDC2 CUL4A CUL5 CXADR CXCL10 CXXC1 CYB5A CYB5R2 CYC1 CYCS CYP2S1 CYP39A1 CYP4F11 CYRIB DAAM1 DAPP1 DAXX DBR1 DCAF7 DCBLD2 DCLRE1C DCTN1 DCUN1D1 DCUN1D4 DDB2 DDHD2 DDIT3 DDR1 DDRGK1 DDX10 DDX39A DDX41 DDX43 DDX49 DDX6 DDX60L DECR1 DEGS1 DENND1B DENND6A DERL1 DERL2 DESI2 DGCR6L DGKH DHPS DHRS1 DHX33 DHX36 DHX40 DHX8 DHX9 DIAPH2 DIAPH3 DIMT1 DKK1 DKK3 DLAT DLC1 DLX2 DMAC2L DMKN DNAJB1 DNAJB11 DNAJB9 DNAJC10 DNAJC13 DNAJC16 DNAJC2 DNAJC3 DNMT3A DNPEP DOCK5 DPCD DPH6 DPM3 DPY19L1 DPY19L4 DPYD DPYSL2 DR1 DRC8 DSCC1 DSG3 DTD2 DTWD1 DTX2 DTX3L DUS1L DUSP1 DUSP10 DUSP14 DUSP7 DYNC2I2 DYRK4 DZANK1 E2F7 EAF1 ECM2 EDEM1 EDEM2 EDEM3 EDIL3 EEA1 EEF1AKMT3 EEF1D EFEMP1 EFHC1 EFNA5 EFNB2 EGFLAM EGR1 EHF EHMT1 EIF1AD EIF1AY EIF2B4 EIF2D EIF2S3 EIF3E EIF3J EIF4EBP1 EIF4G2 EIF5 EIF5A2 ELF3 ELK3 ELK4 ELL2 ELOF1 ELP3 EMB EML4 EMP3 ENDOD1 ENTPD5 EOGT EPS15 EPSTI1 ERAL1 ERAP2 ERBIN ERC1 ERCC6L2 ERGIC1 ERGIC3 ERI1 ERMARD ERMP1 ERO1A ERP29 ERVMER34-1 ESYT1 ETFB ETNK1 ETS1 ETV5 EVA1A EVI5 EXOC5 EXOSC3 EXOSC6 EXPH5 EYA3 EZR F3 FABP5 FADS1 FAH FAIM FAM110A FAM111A FAM117B FAM161A FAM229B FAM234B FAM25C FAM76A FAM76B FAM91A1 FAR1 FAR2 FARSA FAS FAT1 FAT2 FBLIM1 FBXL3 FBXL4 FBXO16 FBXO3 FBXO45 FBXW7 FDPS FDX1 FDXACB1 FERMT2 FEZ1 FGFBP1 FICD FIGNL1 FKBP10 FKBP11 FKBP4 FKBP5 FKBP7 FKBP9 FLOT1 FLOT2 FMN1 FN1 FNDC3B FNIP1 FOLR1 FOS FOXM1 FOXN2 FOXP1 FRMD5 FRMD6 FRMD8 FSD1L FST FSTL1 FTSJ3 FUOM FUT8 FXN FXYD3 FXYD5 FYTTD1 G0S2 G6PC3 G6PD GABARAP GABPB1 GABPB2 GABRE GAL GALK2 GALNT14 GALNT5 GALNT6 GALNT7 GAN GAPDH GAR1 GCFC2 GCLC GCN1 GCNT1 GFM1 GFOD1 GFPT1 GGH GJA1 GLRX2 GLS GLTP GLUL GMEB1 GMFB GMPR2 GMPS GNAI2 GNAQ GNB4 GNG10 GNG12 GNGT1 GNPNAT1 GOLGA2 GOLGA3 GOLGA5 GOLGA7 GOLIM4 GOLM2 GOLPH3L GOLT1B GOPC GOSR2 GPATCH2L GPATCH8 GPC1 GPR108 GPR22 GPRASP3 GPRC5A GPX2 GPX3 GRB10 GRB14 GRHPR GRN GRPEL2 GSKIP GSN GSTK1 GSTO2 GSTP1 GTF2A1 GTF2E1 GTF2E2 GTF2F1 GTF2IRD1 GTF3C6 GTPBP8 GTSE1 GUCD1 GUSB GYG1 H2BC12 H2BC9 H3-3A H3C2 H3C3 H4C3 HACL2 HADHA HARBI1 HAS3 HAUS5 HAUS8 HBP1 HCFC1R1 HDAC9 HECA HENMT1 HERPUD1 HERPUD2 HEY1 HFE HIBCH HIF1A HIPK3 HJURP HK1 HLA-A HLA-B HLA-C HLA-F HLTF HMGA2 HMGB2 HMGCL HMGCS1 HMGN3 HMGXB4 HMMR HNRNPA0 HNRNPH1 HNRNPLL HOMER1 HOMER2 HOOK2 HORMAD1 HOXA10 HOXB7 HOXD10 HS3ST3B1 HS6ST2 HSD17B11 HSPA13 HSPA1A HSPA1B HSPA5 HSPB1 HSPBAP1 IARS1 ICAM1 ID1 IDH3B IDS IER2 IFFO2 IFI27 IFI27L1 IFI27L2 IFI44 IFIT1 IFIT2 IFITM2 IFITM3 IFRD1 IFT27 IFT43 IFT74 IGF2BP3 IGFBP3 IGFBP4 IL18 IL1A IL1B IL1RAP IL1RN IL24 IL32 IL6ST ING3 INO80D INPP4B INTS3 INTS7 INTS8 IQANK1 IQCK IRF2 IRF2BP2 ITCH ITGA3 ITGB1 ITGB4 ITGB5 ITGBL1 IVD JPH1 JUN JUNB JUND JUP KANSL1 KANSL1L KANSL3 KATNA1 KATNBL1 KBTBD2 KDM5A KHDC1 KHDC1L KIAA0040 KIAA1143 KIAA1549L KIAA1671 KIF21A KIF22 KIF2C KLF10 KLF3 KLHL23 KLHL28 KLHL42 KLHL8 KLK10 KLK7 KLK8 KMT2C KMT2E KPNA3 KPNA4 KRT14 KRT15 KRT19 KRT6B KRT7 KRT80 KRTCAP3 KYNU L3HYPDH LACC1 LACTB2 LAMB1 LAMB2 LAMTOR2 LARP4 LARP4B LATS1 LATS2 LCLAT1 LCMT1 LCN2 LCP1 LDAF1 LDHC LDOC1 LEPROT LETM1 LETM2 LGALS1 LGALS3 LGALS3BP LGALS7 LGR4 LHFPL6 LIMCH1 LIMS1 LIN7C LINS1 LIPG LIX1L LLPH LMAN2L LMNB2 LNPEP LNPK LOX LOXL4 LPAR3 LPGAT1 LPIN3 LRATD2 LRIF1 LRP10 LRPPRC LRR1 LRRC40 LRRC58 LRRC8A LRRC8B LRRIQ3 LSM14A LSR LTA4H LTBR LTV1 LY6D LYPLA1 LYRM4 LZTR1 MAD1L1 MAGED1 MAK16 MAL2 MALSU1 MANF MAOA MAP1B MAP1LC3B MAP2K4 MAP3K5 MAP3K7CL MAP4K5 MAP7D1 MAPK1IP1L MAPRE2 MARCKSL1 MARVELD2 MAVS MAX MB21D2 MBOAT1 MBOAT7 MBTPS2 MCM8 MCM9 MDFIC MDK MDM2 MDM4 MECOM MED17 MED20 MED24 MED27 MEST METTL1 MEX3D MFAP2 MFAP5 MFN1 MGA MGST2 MICALL1 MICU2 MIDEAS MIER1 MIF4GD MIMS1 MIOS MIS12 MKI67 MKKS MKS1 MLLT11 MMP1 MMP10 MMP2 MMS19 MMS22L MOB1A MOB1B MOB3B MOCS3 MORN4 MPDU1 MPLKIP MPP1 MPZL3 MROH1 MRPL10 MRPL15 MRPL3 MRPL40 MRPS10 MRPS26 MRPS6 MRS2 MSH2 MSL2 MSMO1 MSRB1 MSRB3 MT1G MT1X MTBP MTFMT MTFR1 MTHFD2 MTMR2 MTMR6 MTPAP MTSS1 MTX3 MXRA7 MXRA8 MYC MYH10 MYL6B MYO19 MYO5C N4BP2L2 NAA15 NAA25 NAA30 NAA50 NABP1 NADK2 NADSYN1 NAE1 NAF1 NARF NAT1 NBN NCAPD2 NCAPH NCEH1 NCF2 NCOA2 NCOA5 NDUFA11 NDUFA13 NDUFA2 NDUFA9 NDUFAB1 NDUFAF6 NDUFV1 NEK2 NENF NEXN NF2 NFE2L1 NFIC NFKBIA NFKBIZ NGLY1 NHSL1 NHSL3 NIN NIP7 NIPAL1 NIPAL2 NIPSNAP2 NIT1 NKX3-1 NLRP10 NMD3 NME4 NMT1 NNT NOCT NOL12 NOL9 NOMO1 NPAT NPHP1 NPLOC4 NPRL2 NPRL3 NQO1 NQO2 NRCAM NRG1 NRM NRP1 NSFL1C NSMAF NSMCE1 NSMCE2 NSUN3 NSUN5 NT5C3A NT5DC3 NT5E NTPCR NUBPL NUDT15 NUDT19 NUDT2 NUDT3 NUP153 NUP35 NUP50 NUP58 NUP85 NUPR1 NUS1 OAS1 OAS3 OASL OBI1 OCLN OGN OGT OMD OPA1 OPN1SW ORC5 OSBPL11 OSBPL3 OSTM1 OTUD3 OTUD6B OXCT1 P2RX5 P4HA2 PAFAH1B2 PAK1 PAK1IP1 PAK2 PAN3 PANK2 PANX1 PAPOLA PAPSS1 PAQR7 PARD6B PARVA PARVB PAWR PAX6 PAXBP1 PCBD1 PCBD2 PCCB PCED1A PCF11 PCGF1 PCK2 PCMTD2 PCNA PCNP PCNX4 PCYOX1L PDCD4 PDE3B PDGFA PDGFC PDHX PDIA2 PDIA3 PDIA5 PDK1 PDLIM1 PDS5B PDZD8 PDZK1 PDZK1IP1 PER2 PET100 PEX11A PFAS PFKFB2 PFKP PFN2 PGAM1 PGAM5 PGAP4 PGD PGGT1B PHACTR2 PHC3 PHF11 PHF19 PHGDH PHLDA1 PHTF1 PHYHD1 PI4K2A PIAS2 PIGH PIGP PIGS PIK3CA PIK3CB PIM1 PIM2 PIP4K2A PIP4P2 PITHD1 PITPNC1 PKIG PLA2G4A PLAAT3 PLAC8 PLAT PLCD3 PLEKHA3 PLEKHA8 PLEKHF2 PLK1 PLLP PLOD1 PLOD2 PLOD3 PLPBP PLPP5 PLS1 PLS3 PMAIP1 PMEPA1 PML PMM1 PMM2 PNKD PNO1 PNPLA4 PNPO PNPT1 PNRC1 POC1A POGLUT1 POGLUT3 POLB POLDIP2 POLDIP3 POLE2 POLR1E POLR1G POLR2D POLR2F POLR2M POLR3E POLRMT POMGNT1 POMGNT2 PON2 PORCN PPAT PPIC PPIE PPIH PPIL3 PPM1A PPP1CB PPP1R15B PPP1R2 PPP1R21 PPP2R1B PPP2R2A PPP2R3A PPP2R5C PPP2R5E PPP3CA PPP4R1 PPP6R3 PRC1 PRDX2 PRDX4 PRELID3B PRKACB PRKCA PRKCH PRMT2 PRMT3 PROM2 PROSER1 PRPF39 PRPS2 PRSS23 PRTFDC1 PRXL2A PRXL2C PSAP PSAT1 PSD4 PSMA6 PSMC5 PSMD5 PSMD9 PSMF1 PSMG1 PSMG4 PSORS1C1 PSPH PSRC1 PTBP2 PTBP3 PTEN PTER PTGFRN PTGR1 PTHLH PTK2 PTOV1 PTP4A2 PTPN2 PTPN4 PTPRA PTPRG PTPRK PTPRR PTS PTTG1 PTX3 PUS3 PUS7 PXDC1 PXN PYCARD PYGL QKI QPRT R3HDM2 RAB11FIP1 RAB13 RAB21 RAB22A RAB33B RAB34 RAB4A RAB6A RABEP1 RAC2 RACK1 RAD21 RAD51C RAD52 RAET1G RAI14 RALA RALGAPA2 RANGAP1 RAP1B RAP2B RAP2C RAPGEF2 RASSF3 RB1CC1 RBBP5 RBBP9 RBCK1 RBKS RBL1 RBM26 RBM28 RBM47 RBM6 RBM7 RBP1 RC3H1 RCHY1 RDH10 RDM1 RDX REEP3 REPIN1 RESF1 RETREG3 REXO2 RFC5 RFLNB RFT1 RFXANK RGS20 RHOB RHOBTB3 RICTOR RIMKLB RIN2 RINT1 RIOK1 RIPK2 RIPK4 RMDN1 RMI1 RNASEH2A RND3 RNF115 RNF139 RNF144B RNF168 RNF181 RNF187 RNF2 RNF20 RNF217 RNF24 RNF6 RNPEP RO60 RPL17 RPL23 RPL28 RPL36 RPP40 RPRD1B RPS28 RPS6KA1 RPS6KA5 RPSA2 RRAS2 RRM2B RRN3 RRP15 RRP8 RRS1 RUNX1 RUNX2 RUSC1 RUVBL2 RWDD2B RYK S100A2 S100A4 S100P SAA2 SACK1C SACK1H SACS SAMD12 SAMD4A SAP130 SAP30BP SAR1A SAT1 SAV1 SBNO1 SC5D SCAF8 SCD SCD5 SCEL SCHIP1 SCNM1 SCO1 SCPEP1 SDC4 SDF2 SDHA SDHD SDR16C5 SEC22B SEC23A SEC24D SEC61G SECISBP2 SEH1L SEL1L SELENOM SEMA3A SEMA5A SENP5 SERINC2 SERP1 SERPINA1 SERPINB3 SERPINB4 SERPINB7 SERPINE2 SERPINF1 SERPINI1 SERTAD2 SF3A1 SF3B5 SFN SFPQ SFR1 SFT2D2 SFXN1 SFXN2 SGF29 SGMS2 SGPL1 SGPP1 SH2B3 SH3D19 SH3KBP1 SH3RF1 SHC1 SHISA2 SHISA5 SHLD2 SIRAL1 SIX1 SKIL SKP2 SLC12A2 SLC12A8 SLC15A2 SLC16A1 SLC16A2 SLC16A3 SLC18A2 SLC22A1 SLC23A2 SLC25A19 SLC25A24 SLC25A27 SLC25A28 SLC25A32 SLC25A36 SLC25A37 SLC25A39 SLC25A46 SLC2A3 SLC2A9 SLC30A4 SLC30A7 SLC33A1 SLC35F2 SLC35F5 SLC35F6 SLC38A2 SLC38A5 SLC38A6 SLC39A11 SLC39A14 SLC39A4 SLC39A9 SLC41A2 SLC43A3 SLC44A3 SLC47A2 SLC48A1 SLC49A4 SLC4A11 SLC6A15 SLC71A2 SLC7A8 SLCO1B3 SLF2 SLPI SLX4IP SMAD2 SMAGP SMARCA1 SMARCA2 SMARCA4 SMARCAD1 SMC1B SMIM14 SMIM15 SMIM19 SMIM22 SMPD4 SMS SNAI2 SNCG SNRNP200 SNRNP25 SNRPB SNX1 SNX10 SNX13 SNX24 SNX4 SOAT1 SOCS2 SORL1 SOX4 SP4 SPAG1 SPAG16 SPAG5 SPCS3 SPDL1 SPDYC SPESP1 SPINT1 SPIRE1 SPOCK1 SPPL2A SQLE SREK1 SRP68 SRPRB SRPX2 SRSF6 SS18 ST3GAL6 ST7 STAG1 STARD13 STARD4 STARD5 STAT2 STEAP2 STK17B STK3 STON2 STRBP STRIP2 STRN3 STT3A STT3B STX10 STX2 STXBP3 STYX SUCLA2 SUCO SUN3 SUPT20H SVIP SWI5 SYAP1 SYBU SYNGR2 SYNPO SYT14 TACC1 TACC3 TACSTD2 TAF13 TAF1D TAF2 TAF8 TAGLN TALDO1 TAPBP TASOR TASOR2 TATDN1 TATDN3 TBC1D2 TBC1D20 TBC1D24 TBC1D31 TBC1D4 TBC1D7 TBCCD1 TBK1 TBL1XR1 TCAF1 TCEA1 TCF7L2 TCHP TCOF1 TCTN3 TDRP TECR TENM3 TERF2 TES TESMIN TEX10 TEX30 TEX9 TFAP2C TFB1M TFPI TFRC TGDS TGFBR1 TGIF2 TGS1 THAP12 THAP4 THAP5 THBD THBS1 THOC3 THOC5 THUMPD1 TIGD2 TIMM10B TIPARP TJP1 TK1 TKT TLK1 TM2D2 TM6SF1 TMA16 TMCC1 TMED2 TMED4 TMED7 TMED8 TMEM101 TMEM116 TMEM123 TMEM154 TMEM156 TMEM168 TMEM170A TMEM204 TMEM205 TMEM209 TMEM216 TMEM219 TMEM33 TMEM40 TMEM41B TMEM45A TMEM50B TMEM64 TMEM70 TMEM9B TMOD3 TMTC3 TMUB2 TMX1 TNC TNFRSF10A TNFRSF10D TNFRSF12A TNFSF10 TNIP1 TNPO1 TOB1 TOMM5 TOR1AIP2 TP53 TP53INP1 TPBG TPD52 TPGS2 TPI1 TPM1 TPM2 TPP2 TPPP3 TPRG1 TRA2A TRABD2A TRAF3IP2 TRAM1 TRAPPC13 TRAPPC2 TRAPPC6A TRAPPC6B TREX1 TRIM13 TRIM25 TRIM35 TRIM44 TRIM47 TRIM5 TRIM55 TRIM59 TRIML2 TRIP10 TRMT10C TRPM7 TSC2 TSC22D2 TSEN15 TSLIG3A TSNAX TSPAN13 TSPAN7 TSPYL1 TSR1 TTC19 TTC27 TTC39C TTC5 TTL TTLL12 TTPAL TUBA1B TUBA1C TUBD1 TUBG1 TUBGCP4 TUFT1 TULP4 TUSC3 TWF1 TXN2 TXNIP TYW2 TZMP1 UBA52 UBA6 UBALD2 UBASH3B UBE2D4 UBE2G1 UBE2L6 UBE2Q2 UBE2W UBE2Z UBE4A UBL3 UBR2 UBR4 UBXN2B UCHL1 UCHL3 UCP2 UEVLD UFM1 UGCG UGDH UGGT2 UHRF1 UHRF2 ULBP2 UNC119 UNC45A UPP1 UQCC5 URI1 UROD USB1 USP14 USP16 USP22 USP25 USP28 USP3 USP31 USP36 USP43 USPL1 UTP15 UTP23 UTRN VAMP5 VAPA VCPIP1 VGLL1 VIM VKORC1L1 VMA12 VMA21 VPS16 VPS26A VPS28 VPS41 VPS53 VRK2 VSIG10 VWA8 WASHC5 WBP2 WDR36 WDR43 WDR54 WDR55 WDR75 WDR76 WDR83OS WDR89 WEE1 WHAMM WNT3 WRAP53 WSB2 WTAP WWP1 XBP1 XG XPOT XRCC1 XRCC2 YAE1 YAP1 YEATS4 YES1 YTHDF3 YWHAE YWHAZ ZBED2 ZBTB1 ZBTB11 ZBTB25 ZBTB33 ZBTB37 ZBTB44 ZC3H11A ZC3H12A ZC3H4 ZC3H7A ZC3HAV1 ZDHHC12 ZDHHC2 ZDHHC3 ZFAND1 ZFAND2A ZFP36 ZFP91 ZFX ZHX1 ZHX2 ZIC2 ZMAT2 ZMYM3 ZMYM5 ZNF114 ZNF12 ZNF121 ZNF124 ZNF133 ZNF140 ZNF141 ZNF146 ZNF160 ZNF195 ZNF215 ZNF22 ZNF239 ZNF260 ZNF28 ZNF286A ZNF300 ZNF320 ZNF347 ZNF350 ZNF451 ZNF468 ZNF480 ZNF502 ZNF506 ZNF514 ZNF528 ZNF532 ZNF567 ZNF587 ZNF587B ZNF600 ZNF609 ZNF614 ZNF639 ZNF677 ZNF695 ZNF714 ZNF717 ZNF761 ZNF765 ZNF770 ZNF813 ZNF816 ZNF83 ZNF830 ZNF875 ZNF880 ZNF90 ZNF93 ZNG1F ZNHIT3 ZNHIT6 ZP3 ZW10 ZWINT
